Source: Rummagene, which extracts columns of genes from supplementary tables. Genes are given as human symbols even where the study used another organism, and not in the table's order.

Genes (354): KANK1, TAFA1, CEP112, CHST8, RFC3, CA5B, MAP3K7CL, SLC8A1, SGCZ, SOX5, RBFOX1, IQCK, FHIT, SEMA5B, GLIS3, VGLL4, KCNH5, SMYD3, ASS1, EPHA5, WNK3, ATP6V0A4, PLEKHG4B, DOK6, NRXN1, ZNF596, DIAPH2, VLDLR, SDK1, HDAC4, AUTS2, LRP1B, MTNR1B, KANSL1, KLF8, ALKBH8, CFHR4, GBA1, ARHGAP17, NCKAP5, DDX19A, NXN, PDCL3, DYNC1LI1, KCND2, SEMA5A, DNM3, AADACL3, GRK4, FBXL7, RHOG, TSPAN9, TMEM232, WDR59, IL31RA, MAGEB6, STK33, ZHX3, IL1RAPL1, ADGRE2, COMMD1, ITGBL1, PIK3C3, ASH1L, NECAB1, THSD7A, PLCL1, PRDM16, CTNNA3, PCSK5, NCAM2, CHST9, ALG14, GALNTL6, SOWAHD, GSTM5, PRRC1, DZIP3, MACROD2, STX11, GRM4, KLHL4, UNC13C, PACRG, KHDRBS2, TTLL11, PCNX2, ITGAE, CHODL, MED1, ZFP37, FSTL5, CENPQ, PARVA, CD38, PITPNC1, OR5AK2, DROSHA, OCA2, HADHB, CPNE4, RYR2, CCR8, PPP4R2, RAB3GAP1, RBM26, CATSPER4, ART3, FGF12, MKRN1, ARSB, DTNB, DLC1, OR51A2, USH2A, ADGRL3, CYP2C8, ZFP42, DPYSL2, NRG1, EAPP, ZNF600, WDR36, SLC2A11, SMG6, BIRC6, ARSA, KDM4C, RARB, BLK, ZNF804A, CSMD1, JAK2, NR2C2, LRFN5, CFAP299, ELFN2, USP34, ADAMDEC1, SNX29, KIF25, FAM20C, CFAP52, TRANK1, RIT2, LIMS1, MGAM, STPG2, PTGER3, CAMK1D, S100B, CDH18, NRP1, PTPRD, ARRDC4, TRMT9B, C12orf71, UBE2G1, CMTR2, NGEF, SYN2, LRRC69, ERCC6L2, LRAT, CAMTA1, LMO7, SCAPER, SEMA3A, ARHGEF12, PGRMC1, SLCO6A1, KAZN, VPS54, BMPER, BRINP3, UBE4B, SLC13A1, FAM47C, PTPRM, AGMO, PDZD2, LPCAT3, PPM1L, TSHZ2, KRCC1, PTGFR, DST, PAGE2, C16orf95, ITIH5, VWC2L, ALPG, NKAIN3, EFNA5, APOO, PLB1, TJP2, SLC25A24, SUSD5, GPR20, ZNF644, EXOC6B, DLG2, SIGLEC7, GRM7, SMARCD3, ROS1, ADGRB3, RGS7, MGAT4C, EPHA3, ZNF16, OPCML, CMTM8, GRID2, RASGEF1C, PRKCA, GNS, DNAH11, KCTD8, ASCC2, CTDP1, ROBO1, MYRIP, CHSY3, SUGCT, ZNF440, DNAH12, PRKN, GRIK1, CSMD3, WDSUB1, KIF21A, IRF4, SLC26A1, GCNT2, VWDE, ORC4, IGSF21, DUSP22, BHMT2, SDC1, NSMCE2, EDA2R, AGBL4, JAKMIP1, LRRC74A, TTC28, GUCY2C, TGFBR3, PPP2R5E, COG6, STAU2, SRRM4, DEFB125, SH3GL2, SNX31, BRWD3, CDH13, GPHN, AGBL1, ETFBKMT, MBD5, EPB41L3, RELN, CYLC2, GULP1, PCCB, PRSS16, NPFFR2, B3GAT1, TICRR, AGAP1, DAB1, ZSCAN1, MSR1, NPR3, CT45A1, DGLUCY, SMARCA1, RAB28, TPK1, MAGEA8, SPAG16, INTS9, HPS4, SMARCA2, GPR39, EDARADD, GRIK2, IMMP2L, CALN1, IP6K1, ZNF337, GRIA4, GIMD1, ASTN2, NRXN3, CAMKMT, ABCA13, CDH12, DYNC2H1, EPB41L4A, COL22A1, STN1, SLC16A7, CREB3L1, CNTNAP2, ZNF589, MAN2A1, CACNA2D1, UNC5D, DYNC1I1, C12orf56, DNAH9, ARHGEF38, SNTG1, RORB, ABCA12, AP1B1, EDA, ANKS1B, LINGO2, AKR1C3, ZNF883, B3GAT2, HSD17B12, SUPT3H, CYP2C9, GPR149, ZNF728, AK8, ALPP, BMP3, LIPG, TESK2, NELL2, DISC1, C8orf33, PPP1R13B, ATP7A, DPP6, TRPM1, ST3GAL4, HS6ST3, MOSMO, SLC40A1, RAB3IP, QTGAL, C5, MNAT1, GMDS, ABLIM1, PLD5
Column: 13073_2017_488_MOESM3_ESM.xlsx-CNV_data_for_n_485_su-Unnamed_9
Caption: CNVs classified as VUS in 70 (12.8%; 95% CI 10.2-16.0%) schizophrenia participants (Additional file **3**)  All rare (< 0.1% in population controls) CNVs used for the analyses in this study. (XLSX 199 kb)

Genes (48): BCL2L11, AP2A2, PLCG1, ERCC2, VLDLR, MAL, OTP, ARHGEF15, EPB41L3, AMBRA1, MED1, KNDC1, ALDH3A2, COL6A2, TENM3, NUMBL, AK4, TRPM1, MYT1L, WDR36, ALDH1A3, ATRN, SEMA5B, CNTN4, EIF2B1, APOD, ARSA, APLP2, SMARCD3, ARHGEF12, ALK, JAK2, NRP1, MBD5, ADNP2, MAN2A1, SEMA3A, PAFAH1B1, TUBB2B, WNK1, RHOA, TRIM11, PDX1, RCAN1, DYNC2H1, AK8, NDUFV2, NPAS2
Column: 13073_2017_488_MOESM3_ESM.xlsx-CNV_data_for_n_485_su-Unnamed_11

Paper: PMC5708103
